Paper: PMC11491776
Source: Rummagene, which extracts columns of genes from supplementary tables. Genes are given as human symbols even where the study used another organism, and not in the table's order.

Column: zr-45-1131-S1.pdf-2-GDS_1
Genes (7): GPANK1, C6orf47, CLIC1, PRB3, WHR1, MSH5, BAG6

Column: zr-45-1131-S1.pdf-40-GDS_1
Genes (7): PAEP, C6orf47, BAG6, CLIC1, PRB3, GPANK1, MSH5
